Paper: PMC12159804
Gene lists read by software from the paper's tables and supplementary files (Rummagene). Names were converted to human gene symbols, whatever the organism studied; row order is not kept.

Column: dvaf008.nxml-Table_2-Gene_symbol
Genes (8): OTOF ATP6V1E1 CIAO1 H3-3A CD59 AIF1 IFI27 FCER1A

Column: dvaf008.nxml-Table_3-Gene_symbol
Genes (17): SNRPD1 FAM76A PGAM1 SRR GSTZ1 ASAP1 ZNF549 PDHB CASP4 RERE NRBF2 PTPMT1 ZMAT3 GUF1 PLPP5 ALKBH3 AKAP8L
